Paper: PMC7662440
Source: Rummagene, which extracts columns of genes from supplementary tables. Genes are given as human symbols even where the study used another organism, and not in the table's order.

Column: Table_2.docx-0-Gene
Caption: Click here for additional data file
Genes (84): BIK, CASP9, BCL2L1, TNFRSF10B, NFKB1, LTA, TNF, GADD45A, TNFRSF11B, TP53BP2, BNIP3L, BFAR, BIRC3, RIPK2, BAK1, TP53, TNFRSF9, DIABLO, BCL2L11, MCL1, PYCARD, TNFSF8, TNFRSF1B, CASP14, ABL1, BAG1, IGF1R, FAS, CIDEA, CASP4, CIDEB, DAPK1, APAF1, TNFSF10, BIRC5, CYCS, CD40, CASP8, FADD, TNFRSF10A, CASP2, BCL2L2, TRAF2, TP73, CRADD, NOD1, BCL10, LTBR, BCL2L10, BAD, BID, CASP6, CASP5, BCL2, TRADD, BNIP3, HRK, TRAF3, CD70, TNFRSF21, BIRC6, CASP3, CASP7, CD40LG, TNFRSF1A, BAX, CD27, XIAP, CASP10, TNFRSF25, BNIP2, AKT1, CASP1, FASLG, AIFM1, BCL2A1, DFFA, IL10, BIRC2, BAG3, NOL3, CFLAR, BRAF, NAIP

Column: Table_1.docx-0-Gene
Caption: Click here for additional data file
Genes (91): NFKBIB, NFKB1, ATF1, CXCL2, EGR1, IKBKG, RAF1, CARD11, NFKBIE, LTBR, TLR6, CD27, NFKB2, TBK1, RELA, BIRC3, CFLAR, MAP3K1, EGFR, TRAF3, TLR9, ICAM1, RIPK1, STAT1, BCL2L1, TRAF6, TNFAIP3, CCL20, JUN, CD40, F2R, FADD, IL1B, IKBKE, CCL5, NFKBIA, TNF, TIMP1, IRAK1, CHUK, IFNA1, CASP1, ELK1, PSIP1, TNFRSF10A, TLR4, MALT1, IKBKB, TNFAIP2, NOD1, BCL2A1, FASLG, TRADD, STX11, MYD88, TLR1, FOS, IL10, CASP8, TRAF2, RELB, TNFRSF1A, TNFSF14, TIFA, LTA, BCL10, CSF1, RHOA, AKT1, TNFRSF10B, AGT, TLR2, TNFSF10, REL, CCL2, CXCL8, BIRC2, CD83, IL1A, BCL3, TICAM1, CXCL3, TLR3, IRF1, HMOX1, TICAM2, IL1R1, CSF3, IRAK2, CSF2, IFNG
